Paper: PMC6692320
Gene lists read by software from the paper's tables and supplementary files (Rummagene). Names were converted to human gene symbols, whatever the organism studied; row order is not kept.

Column: 41598_2019_Article_48089.nxml--Gene
Caption: during the osteogenic differentiation, 67 secretome genes were found to be upregulated of which **4**  Secretome Genes Exclusively Upregulated in ASCsCount (CC)SRGNCOL11A1IGFBP2VCAM1LTBP1CTSBCTHRC1FN1PTX3CST3THBS1IGFBP7TPT1HTRA1FAM3CIGFBP4MMP2ADAM9TIMP2COL12A1CPPED1
Genes (46): ACTN4, AHCY, AHNAK, ALDOC, AMOT, CAST, CFL2, CNN2, CTTN, DBI, DDT, EEF1A1, EEF1G, EEF2, FIG4, FKBP1A, FTL, GBE1, GSN, GSTO1, HSPA1L, HSPA8, HSPB1, LGALS3, LMO7, MAP4, MYH14, NPEPPS, PDLIM1, PDLIM5, PEBP1, PGM1, PRDX2, RAD23B, RPGRIP1, RPS12, RPS27A, RPSA, S100A13, SCRN1, SH3BGRL, SPTBN1, TAGLN, TMSB4X, TPM2, VPS37D

Column: 41598_2019_Article_48089.nxml--RNA-Seq
Genes (21): ADAMTS14, ADAMTS6, ANGPT1, CCL2, CXCL1, CXCL5, CXCL6, CXCL8, FBLN1, FERMT1, FN1, FOXF1, HGF, IGF1, LAMA3, LAMA4, LAMB1, MMP1, MMP16, MMP3, WNT10B

Column: 41598_2019_Article_48089.nxml--Gene_Name
Genes (21): ADAM9, COL11A1, COL12A1, CPPED1, CST3, CTHRC1, CTSB, FAM3C, FN1, HTRA1, IGFBP2, IGFBP4, IGFBP7, LTBP1, MMP2, PTX3, SRGN, THBS1, TIMP2, TPT1, VCAM1
